Source: Rummagene, which extracts columns of genes from supplementary tables. Genes are given as human symbols even where the study used another organism, and not in the table's order.

Genes (26): TRMT44, ELP4, TRMT10C, ELP1, DTWD1, TRMT1, PUS1, TRIT1, TRMT11, TRMT9B, NSUN3, ADAT2, DUS2, TRDMT1, METTL6, QTRT1, OSGEPL1, URM1, QTRT2, TRMT61A, CTU1, TP53RK, TRMT10A, FTSJ1, PUS3, DUS3L
Column: v1.xml-Table_2-Gene

Paper: PMC9034435
